Paper: PMC7181872
Source: Rummagene, which extracts columns of genes from supplementary tables. Genes are given as human symbols even where the study used another organism, and not in the table's order.

Column: 41598_2020_63840_MOESM1_ESM.docx-1-GeneSymbol
Caption: mRNAs were significantly different in AMI patients compared with the matched controls. Of the 4**1**  Supplementary Tables
Genes (16): RGS1 LGALS3BP ETNK1 TM4SF20 PTBP1 CCNA1 KCNJ2 MGAM PRDM16 EGR3 MYOM2 CXCL10 ADAMTS2 SARDH TRIM13 SRSF12

Column: 41598_2020_63840_MOESM1_ESM.docx-3-GeneSymbol
Caption: mRNAs were significantly different in AMI patients compared with the matched controls. Of the 4**1**  Supplementary Tables
Genes (15): ZBTB45 ANKS4B FSTL1 EEF1B2 CALM3 OR7A10 THOC7 OR2V2 COL27A1 STIP1 PPM1M KRTAP10-3 PA2G4 ZKSCAN2 PLD4

Column: 41598_2020_Article_63840.nxml--p
Caption: intricate network and can play potential roles in AMI progression. Therefore, we specifically selected **4**  LncRNA-mRNA network analysis1.01E-05KANSL1TFCP2LOC729275TCOF1PKD18.23E-06TAGAPSNORA76A3.75E-06AQP4OR2D3A_21_P0010378lnc-HOMER1–1lnc-MYB-1A_33_P3343007ANKS6EPHX2MALA_33_P3256031PLEKHB10.000276167CDR2
Genes (12): TCOF1 MAL AQP4 TFCP2 ANKS6 TAGAP KANSL1 CDR2 PKD1 OR2D3 EPHX2 PLEKHB1
